Paper: PMC12240559
Gene lists read by software from the paper's tables and supplementary files (Rummagene). Names were converted to human gene symbols, whatever the organism studied; row order is not kept.

Column: dyaf091.nxml-Table_3-Gene
Genes (6): CLTC, IGSF11, RAI1, SLC43A1, SLC7A11, SOX18
